Source: Rummagene, which extracts columns of genes from supplementary tables. Genes are given as human symbols even where the study used another organism, and not in the table's order.

Genes (11): BBS9, C12orf57, C2, C3, C4A, C5, C6, C7, C9, PLAC8, SUPT20H
Column: 41598_2025_Article_95897.nxml-Table_1-Circuit; 41598_2025_Article_95897.nxml-Table_2-Circuit

Paper: PMC11978855
